Paper: PMC11648975 (part 1 of 2)
Gene lists read by software from the paper's tables and supplementary files (Rummagene). Names were converted to human gene symbols, whatever the organism studied; row order is not kept.

Column: peltan_et_al_2023_ms_data_full_cwad076.xlsx-mAb_compare_IP-MS_LFQ_Imputed-name
Genes (2343): HTATSF1, ACTL6A, NDUFB10, XRCC1, MAT2B, RPL9, MSN, GTPBP1, ELAVL1, RAB2A, IARS1, RUFY1, EHD1, TSR3, PLOD2, P3H3, GAPVD1, CSNK2A1, JUP, CAVIN1, RPS3A, SYNE1, TOP2B, CCAR1, YWHAH, PNPT1, STAU1, NOP2, IMPDH1, NCAPH2, TAOK1, IFRD1, LUC7L3, KDELR1, CASC3, PPP3CA, CMTR1, HPF1, LEMD3, PAXBP1, RPLP2, TJP1, TTN, CENPB, MRPL13, APTX, APC, SKIC2, EIF3D, VPS16, NOP9, PUS1, DST, DDX47, EDIL3, GPI, PUF60, PRPF40A, SAR1B, RPL23A, SCAF11, RPL15, ATP6V1H, MRPL22, ADRM1, GRIPAP1, RPS6, HIBCH, PHC2, MVP, CKAP2, LRRC47, RPL32, NDUFA6, SEC24B, SNRPD1, CALU, MISP, RNPEP, CTNNB1, COPS2, NOC2L, LARS1, NSUN4, TAF15, TRMT1, GTF2F1, STOM, TMA16, GEMIN4, DDX60L, FNBP4, LAMC1, DHX36, ALPP, RPL7A, DMAP1, PRDX2, AK4, PPL, PGK1, MYBBP1A, ELMO2, TCP1, ZNF106, LSM14B, RPS28, SS18L1, UTP6, MLLT1, SUMO2, ZC3H4, RPS12, CPSF1, PUM3, PTCD3, CNN1, SDAD1, RRP8, H2AZ2, SAP18, FAF2, FAM120A, OGT, RPS26, ARPC3, RAB10, CPSF4, GNG12, SCRN1, LEMD2, NVL, PPP1CC, CMPK1, HELLS, COPE, CCT4, SRCAP, WDR6, YLPM1, GTF3C3, TMEM63B, TRIM33, SEC61A1, SUPT6H, SDHA, ANKRD17, EFTUD2, ALDH3A2, HDAC3, CBR1, DIAPH1, HNRNPU, IMP4, RBM25, PGRMC2, NNMT, NUP50, PLS3, SCRIB, PLEKHA5, ASCC1, FUBP3, RPL13, AGPS, BUB3, ARF4, CDC40, VASP, HIRIP3, OSMR, TEFM, S100A10, MACF1, ARF5, CTNNA1, MRPL38, AHSA1, SRSF9, UTP3, RPS8, RSF1, CWC15, ITPR3, RPRD2, MRPS25, FANCD2, DDX21, SRP72, STAG2, NDUFS3, LTV1, TARDBP, PRPS2, PSMA5, FGF2, RRBP1, NDUFS2, ITPR1, HNRNPD, MED1, PAICS, NCOA6, LRRC8D, EIF4G3, EFHD2, KIF23, GLRX3, PSMD8, MRPL14, RPL24, FASTKD4, MAP4, GCN1, RPF2, SRP9, TRMT10C, RPL22, STUB1, USP39, RCN2, SKIC3, RER1, MCM3AP, EXOSC6, RPS15, MTA3, CDK4, SLC4A7, HSP90B1, RUVBL2, ABCF1, GRWD1, PCNA, ATP2A2, NUP107, SSB, PSMC1, RPS10, ACOT7, FTSJ3, RPL34, NFIC, AHCYL1, RPS7, FLOT1, SKIC8, SNRNP40, DUSP12, ACTR3, MRPL20, DHX29, CTBP2, NUDT16L1, CPS1, COL5A1, SLX9, WDR18, CUX1, RBBP4, MRPS34, TLN1, PAGR1, RBM22, AFAP1, HSD17B12, ETF1, ASF1B, YBX1, TSR1, PHF6, CLPTM1L, AIMP2, EXOC2, ACTN1, DDB1, IPO13, CTTN, LARP4B, EXOSC9, MYO18A, CDK5, GTF3C2, KIF20A, RMDN3, SMARCD1, COPG1, SNRPE, PRDX1, PHF3, TRIM3, NOP53, ILKAP, DDX10, PDXDC1, CAP2, PARVA, HSD17B11, DHX38, MYL6B, PHF2, ESYT1, ARF6, RPL36, SEC24C, PMM2, CLPP, ANXA11, RPL21, LIMCH1, RRP1B, HSD17B10, PRR14L, YTHDC1, SRPRB, SUPT5H, DNM1L, DSTN, TRIP12, NOC4L, HYOU1, SRSF5, STMN2, ANAPC1, RPS3, ALDH1B1, CCDC86, MRTO4, PHB2, HCFC1, MYADM, ZMPSTE24, NDC1, MUC1, SAMHD1, DDX24, SMARCA2, DNAJC7, PDIA6, SLC38A1, ARHGDIA, CEBPZ, RIF1, TRIM56, NUP58, MDC1, IMP3, RFC4, AKAP9, PGM1, DPYSL2, UQCRC2, BANF1, DNAJC11, AP2A1, LRPPRC, SMC6, MRM3, AKR1C2, PFN2, FXR1, SART1, ASPH, SAFB2, DNTTIP1, KLHDC4, ITPRID2, TMEM165, GRSF1, SEC31A, RAB32, AFG2B, SLC27A4, HDAC2, LRRC59, LENG8, MRPL43, GTF3C1, RPRD1B, OTULINL, SF3A2, P4HA2, RRM1, SNIP1, PRPF4, SHCBP1, ACTR1A, CLIC4, DDX56, POLRMT, MPHOSPH10, CUL4A, KAT7, AP2M1, EDC4, BCLAF1, H1-5, FUBP1, NFS1, HEATR1, PTGES3, REXO4, HADHB, RPN1, TRIM32, PPIL4, GNAI3, HSPD1, DMD, PPA1, CTDSPL2, GTF2H1, PCBP2, SRSF6, PFKM, DHX9, CRK, PPP2R1A, MRPL1, MRPL2, IDH3A, PICALM, MAGOHB, THOC5, RPL17, SHROOM3, ACAD9, LETM1, PPP6R3, CISD1, GTF2H3, ADD1, GAPDH, ILF2, CORO1C, AIFM1, DNAAF5, MRPS22, NUDT2, CHAF1B, DDB2, UBA2, TRMT112, DIS3, FKBP9, CBX4, FARSB, MOV10, POGZ, TNPO3, KIF2A, RBM3, HACD3, SMARCC2, IDH1, SETX, RPS27A, NCOR2, CORO1B, CD2AP, PPP1R10, XPOT, CLU, UTP15, ALDH3A1, MYO10, RAP1B, MAP1B, METAP1, ADI1, ALG1, LUZP1, PLEC, UHRF1, NCAPG2, SYMPK, DYRK1A, CACYBP, ANXA1, CPSF7, ACADM, PSMC6, DDOST, CNOT1, ARID4B, ANP32E, WDR12, ZNF326, DHFR, XRCC5, NYAP2, HSD17B4, ARID1A, NUP210, CLINT1, POLR1C, CRIP2, CNN2, SRRM1, LDHA, EIF2B4, ABCD1, HEBP1, KIAA1217, BOLA2, SEC61B, ATL3, LPL, HADH, RPL13A, SAMD9, TNPO1, CIRBP, SND1, TALDO1, CRNKL1, OXCT1, TBL2, FBL, UBP1, AIMP1, HM13, FTH1, RAVER1, TIMM21, IPO5, EXOSC2, PURB, BAG2, TJP2, CAMK2D, MRPL15, CUL9, OSBPL8, SF3B3, CHD4, CAPRIN1, ESYT2, DDX51, PPAN, PSMD2, ASCC3, TMT1A, MYH9, EEF1G, POLR2B, ISY1, RFC3, NCOA3, PBX1, MCM5, EP300, UQCRC1, IFITM3, TRIM16, SEC13, PDLIM7, MED24, EHD2, PEAK1, HTATIP2, SMARCA4, SMU1, DDX1, RPS23, MED15, GART, ARPC4, ATP5PB, VARS1, PRKCSH, LRRFIP1, NUP42, CASP8, RCC1, USP47, EARS2, SCAF4, PRPF6, USP48, DYNLL1, SLC4A2, RBM6, LMAN1, HDGFL2, ATP5F1B, KMT2C, ATP5PO, PHLDB2, HNRNPH3, HNRNPA3, DDX31, NME2, AK3, PRPS1, TOP3B, SLC38A5, ABCD3, KIDINS220, CHD1, EIF3I, ARF1, ARL2, DCAF7, RO60, UPF3B, EIF5, NIP7, PAF1, VDAC3, ARID2, FLNB, TGM2, SH3GL1, IPO8, MCM4, CDC5L, ABCE1, PPIH, ABCB6, CCNK, FRYL, TUBB, SNRPA, HUWE1, LIG3, ZNF638, BCKDHA, UTP11, HSDL2, NUP35, RPL4, GTF2H4, GNAI2, ATRX, SPECC1L, QNG1, KIF1B, TFRC, CAMSAP2, SMARCE1, MRPL39, ATP6V0D1, ARL1, SRP68, PHGDH, UTP18, USP36, LMO7, NCBP1, KPNA4, PPIA, PACSIN3, VDAC2, FH, MTRR, DPF2, TMEM263, CTNNBL1, ENOPH1, ACP1, GPATCH4, TMCO1, TOR1AIP1, PALMD, DLAT, OGA, DHX37, H2AC14, SRPRA, HNRNPF, PPP1R18, LASP1, EHMT1, TDRD3, WDR74, EIF3M, SUPT16H, SF3B4, EXOSC8, EPB41L2, C11orf98, MYL12A, ANKZF1, PELO, LYAR, RPS6KA1, PPFIA1, POLR1A, GTF3C4, TAOK3, TMEM209, PRDX4, RDH11, SSRP1, DAZAP1, ECHS1, TIMM50, ATP1A1, TCERG1, MRPL23, POLDIP2, PPP1CA, NOC3L, WTAP, DOCK10, DARS1, FAU, CMBL, DHCR7, TXNDC17, KDM2A, SNRPF, IQGAP2, S100A7, ILF3, CRIP1, PELP1, NUP85, CAPZB, RHEB, FERMT2, PDLIM5, RPTOR, TASOR, BASP1, EHD4, NACA, SERPINH1, CDK11B, KRR1, PPHLN1, FHL1, LAMTOR3, SPTBN2, H1-2, ARCN1, TWF2, PCDH15, PYCR1, MRPS5, CLUH, SCP2, HTRA2, NCBP3, FLII, SORBS2, RPS17, SYNPO, PDCD11, ERLIN2, SCYL1, MAP2K1, RPS6KA3, RBM17, RBM28, TUBA1B, AP3D1, NUP153, TMEM201, DDX18, LMNB2, RARS1, RAB1B, NOB1, SLC38A2, COASY, DYNC1LI2, RAC1, CAD, SLC3A2, GLUD1, TRIP4, HNRNPA1, EIF3G, ZC3H7B, DSP, AKAP8L, GFM1, ATP5F1A, PPP6C, ATP6V1A, PSMD14, TRAP1, PCID2, SNU13, RPL14, HNRNPDL, RRP12, EVPL, NAMPT, SDF4, PTMA, CPNE3, RBM39, CHAMP1, HNRNPM, RBMS2, RAB31, IDH3G, MRPL18, CNTNAP3, CBX3, NIPBL, PFN1, PIR, NSF, GFUS, FHL2, UHRF2, INTS3, ZNF384, TES, NAP1L1, DNAJB4, MRPL4, SLC25A5, GSPT1, CENPF, TNRC6A, MRPL51, LACTB, EIF3A, CLTA, ITGB1, COPS3, DDX20, NCLN, VWF, CLPX, BZW2, UBAP2, PKP3, PRPF8, PRDX5, NDUFA9, R3HDM1, RC3H2, SMARCD2, CNPY2, CUL4B, CACNA2D1, DNMT1, NEFH, UBQLN2, RABEP2, HNRNPL, CD44, SLC16A1, CYB5R3, SRC, SEC16A, POLB, MAGED2, TTI1, SSBP2, DDX49, POLR1E, CKAP4, NHP2, KIF22, MORC2, CSNK2B, HSPA4L, RPS2, PRKAR1A, UIMC1, CCAR2, ORC2, CRYAB, ATP5F1D, MEPCE, GSTO1, CCT2, PURA, MRPL47, CSNK1E, RNF40, RPS9, DCK, MAPRE2, DCUN1D5, CTPS1, AK1, GMPS, TOP1, GTF2F2, CCT3, AGAP3, GTPBP6, PSMC5, SPATS2, KARS1, PWP2, HSPA8, LGALS3, WIZ, SERBP1, RAB11FIP5, NFX1, RBFOX2, FLNA, RRS1, KDM1A, LAMTOR1, GULP1, LSM12, SBDS, STT3B, PHF14, GALE, PSMA7, GCLM, RTL8C, MAP2K3, IPO4, TCOF1, VDAC1, U2AF2, CAPG, FXR2, GANAB, WDR33, RING1, SRRT, PMS2, RAB14, RPS15A, IPO7, LGALS3BP, NOLC1, SNX2, TRERF1, TOR4A, ERH, APRT, PRDX3, RAP1GDS1, LDHB, RRP9, TPR, HADHA, UBTF, EWSR1, NME1, URB1, COL4A2, NUDT21, YTHDF1, SEC11A, DRG1, LSM14A, ARPC1A, CHMP2A, EIF4A3, TKT, CDYL, PPP1R13L, PRKDC, LAS1L, FANCI, MRPL44, CEP131, PYM1, SAMM50, EIF4E2, UCHL5, SRP14, CIT, RPS5, DDX3X, HNRNPC, USP14, SUCLG2, PLCD3, POLR1F, YTHDC2, UACA, USP5, TNS3, RPL36A, RANBP1, STOML2, PARN, CNP, ATXN10, RPL7L1, CNOT7, TECR, EIF2S1, RELA, NUP214, MYL6, GRPEL1, DDX42, NDUFC1, GTPBP10, NCKAP1, RFC1, PA2G4, SMG6, MRPL3, PDE4D, GADD45GIP1, DNAJB12, SRSF10, UNC45A, IK, POLR1G, ASS1, KNOP1, PAIP1, PLCXD3, COPS4, MAN1B1, RPS24, FASN, ZNF318, EPHA5, WDR75, EFR3A, ZNF281, DHX8, NUP88, BSG, MCM6, SURF6, ACO1, TMEM9, IDH2, EDC3, RPL6, PLOD3, NOL10, CHORDC1, GUK1, UBAP2L, MYG1, CSNK2A2, DNAJA3, CHTOP, TBCD, NSD3, ATP5PD, CLK3, TRNT1, GBF1, AGO1, TRIP13, DCLK1, HNRNPH2, BCL9L, CSRP1, RNF20, AFG2A, NUDCD2, HSPB1, KLF5, NR3C1, FMR1, WDR1, MRPL42, YBX3, BTF3, SMC1A, EIF5B, NMD3, ACLY, PRMT5, PRKAR2A, ETFA, PTGES2, NEMF, TOPBP1, SUB1, AKR1A1, EIF3F, ARMC6, VAT1, SEH1L, PSMD11, ATAD2, SMARCA1, NAA10, GLS, SMAP2, EPHA2, DCAF13, ATXN2, CDK5RAP2, PPM1G, RAI14, CLASP1, MAP7D2, MTA1, KIF2C, PPP1CB, COPB1, KIFC1, MTREX, NOP14, NADK2, TAGLN, WDR82, METTL13, PLOD1, FKBP4, RAD21, AKR1C1, CLTB, CYFIP2, RBM5, SMC3, SLC7A1, IQGAP1, NSD2, RHOC, CCDC137, PKM, CROCC, COPA, HSPA5, AHNAK2, TOMM34, DHX57, DHX33, MRE11, RTN4, INA, UBR4, S100A9, JMJD6, SUMO1, CCPG1, HECTD4, MSH2, G3BP1, COLGALT1, AFF4, UGDH, SH3BP4, ARHGAP1, EIF5A, TFB2M, UMPS, NEXN, CCT6A, PIGK, DRG2, HLTF, BST2, SNRPA1, ERC1, CNDP2, NGDN, ARPC5L, MRPL16, NCOA5, EXOSC10, ZCCHC17, FKBP15, BLVRA, GNL2, TUBB4B, SNAP23, HIBADH, UQCR10, ACACA, MBD1, ARHGAP17, MYL1, HSPE1, MRGBP, TUFM, H1-1, TXLNA, CHAF1A, POLDIP3, EIF2AK2, MRPL27, GTPBP4, VCL, AFG3L2, PDHB, NIFK, ELOB, MPST, RAB9A, SNRNP70, FKBP10, SLC25A11, AHNAK, EHMT2, PDCD6, SH3PXD2B, MMS19, ZFR, CSE1L, NUMA1, PYCR2, KMT2D, KHDRBS1, CASP14, ZRANB2, UTP20, RIC8A, ICMT, DNAJC21, INTS13, CYFIP1, RPS21, NARS1, LGALS1, MTCH2, EBNA1BP2, LIG4, UBE4B, CBX8, MBD2, LARP4, BAZ1B, SPOUT1, EIF2B3, PARK7, TRA2B, DNAJB1, IFI16, RNH1, ADH5, ZBTB7A, RAB13, C19orf53, PON2, RANBP2, POR, ASNS, RAB34, PGBD3, TFIP11, RBBP5, DEK, TRIM26, CIZ1, YARS1, HSP90AB1, PCM1, PEG10, PARP1, SNRPG, CAV1, MSI2, SRM, PSMD7, MATR3, KRT6B, DNAJC13, SLC1A5, LUC7L2, HELZ, ORC3, EIF1AX, INTS7, LRRC40, EPHX1, LLPH, BUD31, RRP1, FNDC3B, ARHGAP21, LUC7L, ZNF207, APOL2, NOL7, PEX14, ARHGEF17, VPS35, EMG1, IGHMBP2, ERP29, MTHFD1, MAU2, ZCCHC8, EIF3B, WDR44, PRPF38A, DIDO1, NHSL3, SH2D4A, HSP90AA1, CELF1, RECQL, DYNC1H1, PKP4, TGFBI, NAA15, GALK1, NSDHL, BZW1, RPL28, RAB21, GSTK1, ST13, KHSRP, NUP155, NCBP2AS2, IFRD2, MRPS7, SYNE2, HNRNPA2B1, YY1, DHCR24, ZFHX3, KTN1, FRG1, MARK2, H1-0, WDR46, PRKACA, HP1BP3, CYB5R1, PRRC2C, PDE3A, BRIX1, ERBIN, RIOK2, PSMD13, CS, URB2, GEMIN5, RPL31, TRIM25, AP3B1, NOP16, LMNA, ATAD1, RPL8, PGM3, PTDSS1, TNPO2, CYC1, RBM45, ZMYM4, RPS29, DNAJA1, PGAM5, PPP2R5D, IMMT, RACK1, TAF6, KRT18, PCYT1A, TRIP6, RBM10, NDUFS1, UTP4, RPS13, RPS11, POP1, RPL35, MRPS2, DDX6, ANXA5, RAB7A, PALLD, SS18, PHRF1, LRWD1, SF3A3, PDAP1, RPLP0, TUBB2B, PRRC2B, CAMK1, MKI67, PSMD6, RPL11, SLC7A5, MYO1B, NPEPPS, RPL18A, RBM34, RPS19BP1, SUGP2, ACTC1, GSK3B, PMF1, POLR2A, NXF1, CFL1, RRP15, UBXN1, SENP3, TRIM21, RBMXL1, GALNT2, MRPS31, CHCHD3, RPL5, RAB8A, EIF4E, PRP4K, RNF169, ANXA6, PSIP1, NASP, PGAM1, STRAP, MRPL45, CNOT10, SLC25A4, MYOF, LXN, COIL, NOL6, GATAD2B, MCM7, CMSS1, HAT1, MCM2, CERS2, BAX, DBN1, AKAP8, SAP30BP, SRSF7, DKC1, CPSF6, MAPRE1, SNX6, DBNL, POLR2C, UPF2, TBCB, GPX1, NPM3, PRC1, SMARCA5, PFAS, WDR36, NUP188, AAR2, NAP1L4, HMGB1, SPECC1, MSH6, SLC2A1, AP2A2, STT3A, RAB6A, CBX5, DAB2, MYH10, BPTF, CEP170, LRRC8A, SUN2, SMN1, SFXN1, NONO, EXOSC4, BAG3, YWHAQ, VIM, SUCLA2, OXSR1, MRPL49, PML, SF3B6, ZMYND8, EIF3E, MRPS27, GATAD2A, PPP2R2A, ZNF185, PAFAH1B3, TFAM, FDPS, APEX1, NTHL1, TPM3, NCOA2, ALDH7A1, TEX10, MGST3, EXOSC7, INF2, POLD2, SMCHD1, MAP7D3, STXBP1, RICTOR, COPB2, TRIO, EED, GFPT1, VWA8, GNE, CANX, USP10, POLR2E, BCKDK, EIF4A1, GTF2I, GIGYF2, CMAS, TSN, ADARB1, EIF3H, DSG1, ZC3H7A, IGF2BP3, CDK2, IVD, DNM2, DLD, AGO2, GNL3, CDIPT, SERPINB5, ACTR2, GET3, PRPF19, ARPC5, FARSA, GPATCH8, SCAF1, ACADVL, CAVIN3, UNC13D, NUP98, NUSAP1, UPF1, SIPA1L1, NAA50, DIMT1, AAAS, USP9X, RPS18, STRN3, FKBP3, ANAPC7, MRPL58, MPRIP, NUP93, SF1, RNPS1, TMEM43, NUDC, PABPC4, RDX, CNOT12, YWHAG, TPX2, GNAI1, PRDX6, SNX4, ZC3H11A, PCF11, RBM27, LAMTOR5, IWS1, EEF1D, DDX27, TGFB1I1, TMOD3, TRIM28, ZNF622, MYCBP2, PWP1, ACBD3, TFB1M, PLA2G4A, CAP1, PSAT1, DTYMK, FEN1, PCNT, TRAM1, SLC25A10, NT5C3A, CLIC1, STAT1, RRAGC, ANXA3, SHTN1, MYO1E, WARS1, ANKFY1, LAP3, C12orf43, GET4, DAP3, RTRAF, TWF1, HCCS, RACGAP1, NNT, PGD, IARS2, ACAT1, TBL3, TMEM59, HSPA4, BLVRB, VPS35L, SRPK2, DDX19A, ATIC, SSBP1, GTF3C5, KDM6A, VPS4B, SYNM, AQR, ADAR, WDR43, DECR1, PDIA3, TSLIG3B, PQBP1, CTNND1, AURKB, SIGMAR1, ALYREF, ASCC2, EIF4B, CDC42BPA, TMPO, HEXIM1, EIF2S2, ELP3, TXNRD1, CSK, KANK2, DDX46, RPA1, CLCN7, PMPCB, MYL9, GAK, RBM8A, RPL12, MTPN, HNRNPK, SPEN, KIF5B, WDR5, DSG2, RPA2, NCAPG, WDR3, PMPCA, ABLIM1, LANCL1, MAT2A, AHCY, PSMC2, BCL7B, TUBA4A, MAP4K4, RBM14, SEC22B, UBA6, DYNC1LI1, MPHOSPH8, G3BP2, PES1, H2BC13, ZC3H18, FAM91A1, PRKACB, TAGLN2, CORO2A, SNX9, EIF4G2, RPL10A, EIF2S3, PPA2, P4HB, DDX39A, PRKRA, ERCC3, MTOR, INCENP, MRPS30, ATP5F1C, PC, VPS29, CAPZA1, TNS4, ZNF512, AARS1, PIP4K2C, ABCF2, MT-CO2, XAB2, DHX30, TARS1, TTLL12, CDC23, POM121C, CDKN2A, PSMC3, EXOC1, PCBP1, GLYR1, RALY, RPL30, KHDRBS3, TPM4, RPS25, TOP2A, CARD6, STXBP3, MEMO1, PDS5A, TRMT1L, RAB5C, LSM8, CCT5, SARS2, DARS2, IPO9, NOP10, EEF1B2, TBL1XR1, FARP1, S100A4, MRPL46, GNAS, PTBP3, AATF, RPL26, OAT, NCAPD3, CAPN2, BCAS2, EIF3K, NOTCH2, HDGF, PSMD10, SUN1, RPP30, MGST1, POLD1, AK6, GPC1, PSMD12, ACTN4, RIOK1, DDX50, HSPA1B, PTPN1, CSDE1, ACAA2, RCL1, SACK1H, TUBB6, TUBG1, NUP205, RPS16, STIP1, CENPC, SPATS2L, ZC3H14, MRPL37, HDLBP, PNN, HNRNPA0, U2AF1, NSUN5, RPL27A, PBRM1, MAP2K2, HNRNPAB, FN1, JPH1, LBR, ATAD3A, KIF4A, AP2B1, PDHA1, PLRG1, PRRC2A, KDM3B, POLR2H, NSUN2, H2BC21, UCK2, CENPV, PSMD1, PUM1, ACO2, PMVK, TPM1, GPRC5A, TP53BP1, DGKA, SNX3, PAK1IP1, HSPA9, AKR1C3, RAE1, RTCB, SREK1, STAU2, VRK1, TXNDC5, CKAP5, GOLGA2, CPNE1, DHX16, MRPL19, RPL37A, CKB, FUS, NAPA, RPL27, CD59, USO1, MORF4L2, ZC3HAV1, CREBBP, ABCF3, TXNL1, PFKL, IGF2BP1, JAGN1, SF3B1, ARL8B, MAP7, SLC25A6, PHF8, PPP1R9B, SHMT2, XRN1, PABPC1, CPT2, TSFM, SLC25A13, TMEM237, TRAF2, SLC6A9, SRPK1, MYH14, MED12, CDH13, SIN3A, TSLIG3A, ARPC1B, SLC26A6, IDH3B, DPYSL3, NCAPD2, CHD3, PDCD6IP, GSTM3, AKAP13, MYO1C, KIAA1671, BAG1, SUGT1, ABHD14B, KIF14, KRI1, SULT1A1, PIP5K1A, COBL, CSTF1, SMC4, TOE1, TMEM214, HMG20A, KPNA3, SF3A1, R3HDM2, XPC, NELFE, NOP56, NFXL1, ATXN2L, SLC39A7, H3-3A, GNB2, XRN2, OTUD4, ARHGEF1, KIF1C, HNRNPR, HLA-C, RPL38, MRPL35, INTS1, SNX12, YWHAZ, DES, ZNF345, SAFB, RAN, GIPC1, PHB1, DUT, LIMA1, RPS4X, EIF2AK4, MBOAT7, SMC2, DAPK3, DBT, EIF2A, DDX41, MRPS12, DCTN1, DIAPH3, ACOT9, C8orf33, DHX15, RBM4, ROCK2, NOL9, PRPF3, LAMP1, DROSHA, FIP1L1, RAD50, SLC25A3, PHF10, PHIP, CALD1, MRPS9, NMT1, TOMM70, CDK12, PSMD5, CPT1A, HLA-A, GPX8, MTHFD1L, MECP2, NSRP1, IMPDH2, EIF4G1, ZKSCAN7, KIFBP, SAE1, ANP32A, PXDN, CCT8, ANXA2, KPNA2, MSH3, SMAD2, RNF213, RBM12B, P4HA1, SRRM2, RSL1D1, EPRS1, PPIL1, CTR9, WDR77, RPL35A, BRPF1, AARSD1, ARID1B, PRPF31, NUP54, CDH2, RPL29, CDC27, G6PD, MDH2, RCC2, PNO1, RPL10, THRAP3, RPS20, PRPF38B, SSR4, THOC6, ILK, H4C1, LARP1, TXN, SURF4, TIMM44, NUP133, AP1G1, RHBDD2, GSTM1, RBMX, PPP1R12A, NAT10, ALDH9A1, XPO7, LMNB1, ATAD3B, EIF3L, BCL7C, PPIB, CHTF8, LEO1, YWHAE, PDCD4, MACROH2A1, LONP1, PRPSAP1, RBBP7, CACTIN, ARHGEF2, MLH1, SMARCC1, ASH2L, PALM2AKAP2, GPS1, GOLGB1, RPSA, SPTBN1, PLAA, CDKN2AIP, RHOT2, CTBP1, TUBA1A, TELO2, SQSTM1, NPM1, LMF2, DDX54, FLOT2, SRSF4, BOP1, HNRNPUL2, LSG1, EEF2, MRPL24, NCBP2, PAXIP1, DDX55, MTA2, DNAJA2, ERI1, PPIG, SPIN1, NHEJ1, MRRF, ZC3H8, RFC2, NFAT5, PIEZO1, MIDEAS, PRKCA, ALDH2, SLTM, SP100, GTF2IRD1, C1QBP, PAWR, CCT7, PTBP1, ALDH18A1, DCD, MARCKS, EEF1E1, RPN2, STAT5B, SNX1, RPL26L1, SYNCRIP, HSPH1, RPS19, ELOA, UTP14A, NUCLEOLIN, PSME3, PRMT1, COL12A1, TNRC6B, PNISR, AHCTF1, SF3B2, SUMF2, EIF6, PSMA1, DNTTIP2, IFT25, PSMC4, FSCN1, PAFAH1B2, HNRNPUL1, CAPZA2, BLM, SDCBP, SRSF1, RBM15, HINT1, MRPL21, TPI1, PDS5B, SRSF11, YARS2, U2SURP, SACM1L, CSNK1A1, ERGIC1, EIF3C, LARS2, PPFIBP1, CNOT9, S100A6, RSL24D1, ZNF512B, H1-10, RAB11B, MRPL50, DDX17, DNAJC9, ACTG1, LGALS8, MPG, CRAT, HMGN1, RBMS1, MARK3, LAMA5, ATG9A, CALR, HSPA14, LAMB1, DLST, CCDC124, TIAL1, ARL6IP4, TUBA1C, CDC73, KPNA6, SEC23A, NOL8, MCAT, PSMG1, NIBAN2, FLNC, SPTAN1, REPIN1, DPM1, NEK7, NMNAT1, APOOL, RPS14, SLC16A3, KPNA1, MRPL9, DNAJB11, PPP1R9A, SET, HNRNPLL, DDX52, SLU7, ACIN1, XPO1, ERLIN1, VAPB, RPL19, OGDH, ERAL1, PABPN1, CRTAP, EMD, HSPB8, MRPS23, MCRIP2, RBBP6, RRP7A, NDUFA10, SRSF2, WDR76, ZC3H13, RBM26, CSRP2, NOP58, RAB5A, ARPC2, PSMD3, DOCK11, HDAC1, EPPK1, ARAF, YTHDF2, NKRF, BRAT1, EML3, SNRNP200, RBM19, CBX1, MAP7D1, TRIOBP, MED4, ADNP, HNRNPH1, NES, NQO1, ISG15, SH3GLB2, GEMIN2, TRA2A, ECPAS, PFKP, CCDC9B, RPL18, PPP2CB, TFG, CARHSP1, CD2BP2, YWHAB, PSPC1, ZMYND11, HMGA1, MFAP1, GSTP1, AGO3, ELP1, MTDH, CHLSN, AUP1, CDK9, SART3, ARHGAP11A, CPSF3, RPL23, MCM3, KPNB1, GRHPR, SMARCB1, RCN1, OTULIN, ICE1, DSC1, CPSF2, TCF20, ABCC1, CDCA8, BMS1, CLTC, GLE1, NUBP2, NOL11, CCNT1, CNOT2, SNRPD2, MAK16, H3-7, ELAC2, ANLN, SVIL, LRRFIP2, TYMS, NUP160, POFUT1, EXOC4, ACSL4, CHERP, STAT3, ENO1, TOX3, SNW1, HARS2, RAB1A, PIK3C2A, RPL3, XRCC6, VAPA, RPL7, SON, PSMA4, WASL, ARFIP2, LARP7, PARP12, HERC5, LMAN2, NUFIP2, RFC5, RUVBL1, HBS1L, MDN1, NCAPH, CPEB4, OGFR, ECI2, EPB41L1, GNL3L, SLC25A1, NUP62, RPLP1, NTMT1, NCOA4, SKP1, CWC22, GAR1, CETN2, PNKP, EXOSC3, EZR, MAGT1, CLASP2, MOCOS, PCMT1, SFPQ, ELOC, TMEM33, ASPHD1, OTUB1, SUCLG1, RANGAP1, DDX5, RBMX2, WBP11, ETFB, PTP4A2, CDK1, SRSF3, XRCC4, RPS27, MAP3K20, SNRPB2, AP1M1, VCP, WDR11, ZC3H15, DDX23, THOC1, SMARCD3, ALDOA, CAPN1, SNRPD3, THOC2, SNRPB, IDI1, UBA1, UBR7, ARGLU1, USP7, ACSL3, JPH2
